Paper: PMC8562793
Source: Rummagene, which extracts columns of genes from supplementary tables. Genes are given as human symbols even where the study used another organism, and not in the table's order.

Column: ppat.1010006.s003.docx-0-Gene_Symbol
Caption: and chemokines, 41 genes were down-regulated and 9 genes were up-regulated (Fig 2 and **S2 Table**)  Differentially expressed cytokines/cytokine receptors in infected B-cells.(DOCX)  Click here for additional data file
Genes (44): CCL20, CCL5, CCR2, CCR5, CCR6, CCR7, CCR8, CD40, CSF2RA, CSF2RB, CX3CR1, CXCL8, CXCR4, CXCR5, FAS, GDF9, GHR, IFNB1, IFNG, IFNLR1, IL10RB, IL13RA2, IL15RA, IL16, IL17RD, IL18, IL2, IL20RA, IL21R, IL2RA, IL2RG, IL6, IL6ST, IL7R, TGFB1, TGFB3, TGFBR2, TNFRSF11B, TNFRSF13B, TNFRSF8, TNFRSF9, TNFSF13B, TNFSF15, XCL1

Column: ppat.1010006.s002.xlsx-dataset-Gene_symbol
Caption: control B-cells, with 816 up-regulated and 1,370 down-regulated genes in arrays of infected cells (**S1 Table**)  Biological processes and signaling pathways affected upon MDV infection in B-cells.(XLSX)  Click here for additional data file
Genes (2016): AAMDC, ABAT, ABCC6, ABCD2, ABCG2, ABHD10, ABHD17C, ABHD4, ABI2, ABTB1, ABTB3, ACAD8, ACBD5, ACCSL, ACOT13, ACOX1, ACOX2, ACSL4, ACSL5, ACTA2, ACTB, ACTG2, ACTR10, ADA, ADA2, ADAM28, ADAMTS17, ADAT2, ADCY1, ADCY7, ADGRA3, ADGRV1, ADH4, ADIPOQ, ADM, ADRM1, ADSS1, ADSS2, AFDN, AFG2A, AGA, AGAP1, AGAP3, AGMAT, AGPAT4, AGRP, AHCYL2, AHR, AICDA, AK4, AKAP12, AKAP14, AKAP8L, AKTIP, ALCAM, ALDH1A2, ALDH1A3, ALDH1L2, ALDH2, ALDH4A1, ALDH6A1, ALG13, ALG8, ALKBH1, ALKBH4, ALMS1, ALS2, ALYREF, AMFR, AMH, AMPD3, ANAPC10, ANAPC2, ANGPT1, ANKH, ANKMY1, ANKRA2, ANKRD1, ANKRD33B, ANKRD34A, ANKRD40, ANKRD44, ANP32A, ANP32B, ANP32E, ANXA1, ANXA5, ANXA7, AOC3, AP1S3, AP4E1, AP4S1, AP5M1, APAF1, APBB1IP, APCDD1L, APOD, APP, APTX, AQR, AREG, ARFGAP2, ARFGAP3, ARG2, ARHGAP15, ARHGAP19, ARHGAP24, ARHGAP25, ARHGAP28, ARHGAP45, ARHGDIB, ARHGEF1, ARHGEF17, ARHGEF7, ARL10, ARL14EP, ARL5B, ARMC7, ARNT2, ARPC1B, ARRDC1, ARRDC4, ASAP2, ASB2, ASB5, ASB6, ASB7, ASB9, ASCC1, ASF1A, ASMT, ASNS, ASNSD1, ASPHD2, ASPM, ASS1, ASTE1, ASXL2, ATAD2B, ATF4, ATG2A, ATOSA, ATP10A, ATP11A, ATP1B1, ATP1B4, ATP2A3, ATP6V0A1, ATP6V0B, ATP6V0D1, ATP6V1E1, ATP6V1G1, ATRN, ATXN1, AVEN, B3GALNT1, B3GALNT2, B3GAT2, B3GNT5, B3GNT7, B4GALNT4, BAG3, BAK1, BAMBI, BASP1, BATF, BAZ1A, BAZ1B, BBOF1, BBS4, BCAR1, BCAS3, BCCIP, BCKDHB, BCL11A, BCL2, BCL2A1, BCL2L1, BCL2L13, BCL2L15, BCL7A, BCLAF1, BCO1, BCO2, BEND3, BHLHA15, BID, BIRC3, BIRC5, BLK, BLM, BLNK, BMF, BMP2K, BNIP3, BNIP3L, BPNT2, BRCA1, BRCA2, BRPF3, BTAF1, BTBD10, BTF3L4, BTK, BTLA, BTNL2, BUB1, BUB1B, C12orf75, C1GALT1C1, C1QBP, C1QTNF12, C3AR1, C4BPA, C5, CA2, CABP1, CACNB4, CAD, CADM1, CALB1, CALD1, CALHM5, CAMK2D, CAMKMT, CAPN7, CAPSL, CARD11, CARD19, CARMIL2, CASP1, CASP2, CASP3, CASP8, CASZ1, CAV2, CC2D2A, CCDC12, CCDC167, CCDC27, CCDC50, CCDC69, CCDC80, CCDC83, CCL20, CCL4, CCL5, CCN1, CCN2, CCNA1, CCNA2, CCNB2, CCNB3, CCND1, CCND3, CCNE2, CCNI, CCR2, CCR5, CCR6, CCR7, CCR8, CCT2, CCT8, CD1B, CD1C, CD200, CD200R1, CD24, CD244, CD247, CD28, CD38, CD3D, CD40, CD44, CD5, CD7, CD72, CD79B, CD80, CD81, CD83, CD9, CDADC1, CDC14B, CDC20, CDC42BPB, CDC42EP2, CDC45, CDC7, CDCA2, CDCA7L, CDH20, CDHR2, CDK1, CDK13, CDKN1B, CDKN2A, CDKN2B, CDR2, CDYL2, CELA2A, CELF2, CELF6, CEND1, CENPC, CENPE, CENPF, CENPI, CENPM, CENPO, CENPP, CENPW, CEP112, CEP164, CEP19, CEP41, CEP55, CEP68, CETP, CFAP221, CFAP251, CFAP36, CFAP57, CFAP58, CFLAR, CFTR, CH25H, CHAC2, CHAF1B, CHCHD4, CHEK1, CHMP6, CHN2, CHRNA6, CHST10, CHST2, CHST3, CHST6, CHSY1, CIITA, CIP2A, CIRBP, CISH, CIT, CITED4, CKAP2, CKB, CKLF, CKS1B, CLDN1, CLDN10, CLEC19A, CLEC3A, CLEC3B, CLIC2, CLIC4, CLSPN, CLSTN1, CLTB, CLYBL, CMBL, CMIP, CMTM4, CMTM8, CNBP, CNKSR3, CNTN1, CNTRL, COG1, COL17A1, COL1A2, COL9A3, COMT, COPS9, COQ7, COQ8A, COQ9, CORO2A, COX18, CPA6, CPEB4, CPNE3, CPNE5, CPXM2, CRCP, CREBL2, CREBRF, CREM, CRIM1, CRIPT, CRMP1, CRTAP, CRYL1, CRYM, CSF2RA, CSF2RB, CSK, CSRP1, CST7, CTCF, CTHRC1, CTNS, CTPS2, CTSC, CTSD, CTSG, CTSV, CTSZ, CUL4A, CX3CR1, CXCL8, CXCR4, CXCR5, CYB561A3, CYB5A, CYB5R4, CYBB, CYFIP2, CYP11A1, CYP27C1, CYP39A1, CYRIB, CYSTM1, CYTH4, CYTIP, DAB1, DACH1, DAD1, DAZAP1, DBNDD1, DCAF12, DCAF4, DCAF6, DCBLD2, DCK, DCLK1, DCLRE1B, DCPS, DCTD, DCTN5, DCUN1D4, DDHD1, DEF6, DEK, DENND4A, DEPDC1, DEPDC1B, DEPDC7, DEPP1, DEPTOR, DERA, DERL3, DET1, DGCR2, DGKD, DHFR, DHRS11, DHX30, DIAPH3, DIO3, DIXDC1, DLGAP5, DMXL2, DNA2, DNAAF11, DNAI7, DNAJB12, DNAJC27, DNAJC5, DNAJC9, DNAL4, DNMT1, DNTT, DOCK10, DOCK2, DOCK5, DOCK8, DOLK, DPCD, DRAM1, DRAXIN, DRC4, DSTN, DTL, DTX3L, DUSP1, DUSP18, DUSP3, DUSP4, DUT, DVL1, DYNC2H1, DYNLL1, DZANK1, E2F1, E2F5, E2F6, E2F7, E2F8, EAF2, EBAG9, ECT2, EDARADD, EDEM2, EED, EEF1AKMT1, EFNA5, EGLN3, EGR1, EHD3, EHMT1, EI24, EIF2AK2, EIF4A3, EIF4E3, EIF4G2, ELF1, ELMOD1, ELMOD2, ELOVL4, ELOVL6, ELP1, ELP6, EMB, EMC1, EMG1, ENDOG, ENKUR, ENO3, ENPP1, ENPP2, ENTPD4, ENTPD6, EPGN, EPHA2, EPHA5, EPHA7, EPHB1, EPHB6, EPS8L2, ERAL1, ERCC4, ERCC6L, ERI2, ERICH1, ESCO2, ETFDH, EVI2A, EVI2B, EVI5, EVL, EXO1, EXOC3, EXOSC1, EXT1, EZR, F10, F2RL1, F7, FABP3, FABP5, FABP7, FAM107B, FAM120A, FAM149A, FAM185A, FAM20B, FAM219A, FAM3C, FAM81A, FANCA, FANCC, FANCD2, FANCE, FANCL, FAS, FASN, FBH1, FBP1, FBXL12, FBXO25, FBXO5, FBXO8, FCGBP, FCHSD2, FCN2, FDFT1, FDX2, FERMT1, FERMT2, FGB, FGD3, FGD4, FGF1, FGF2, FGGY, FGL2, FHL2, FIG4, FILIP1, FKBP14, FKBP1A, FKBP6, FKRP, FLCN, FLI1, FLII, FLVCR2, FMNL1, FOCAD, FOXC1, FOXG1, FOXI1, FOXM1, FOXO1, FOXO3, FOXP1, FRMD4B, FSBP, FSD1L, FSD2, FST, FTH1, FUBP1, FUS, FUT3, FUT7, FUT8, FYCO1, FZD1, FZD3, FZD6, FZD9, G0S2, GABARAPL2, GABPA, GABPB2, GADD45A, GADD45B, GALNT17, GALNT18, GALNT6, GALNT9, GALNTL6, GAPDH, GARRE1, GART, GAS2, GATA3, GATA6, GATD1, GBE1, GBX2, GCH1, GCM1, GCNA, GCNT1, GCNT4, GDF9, GDPD1, GEN1, GFI1, GFRA1, GGT1, GHR, GIMAP5, GIMD1, GINS1, GINS2, GJA1, GJD4, GK, GLA, GLDC, GLRX, GLT8D1, GLUD1, GLUL, GMIP, GMNN, GMPR, GNA11, GNB1L, GNG4, GNG5, GNPDA1, GNPNAT1, GNPTAB, GNRH1, GORASP1, GPA33, GPATCH3, GPC5, GPR17, GPR171, GPR174, GPR183, GPR21, GPR27, GPR34, GPR65, GPR75, GPRIN3, GPX4, GRAMD1B, GRB10, GRTP1, GSDMA, GSDME, GSTA3, GSTT1, GTF3A, GTPBP10, GUCD1, GUF1, GZMA, HAAO, HACD3, HACD4, HARBI1, HAS3, HAUS3, HAUS8, HAVCR1, HBEGF, HBS1L, HCCS, HCLS1, HDAC4, HDAC9, HDHD3, HEATR3, HEBP2, HELLS, HELZ2, HEMGN, HERC3, HEXA, HEXD, HGF, HIC1, HIC2, HIGD1C, HIPK2, HIVEP2, HIVEP3, HLA-DMA, HMCES, HMCN1, HMGA2, HMGB1, HMGB2, HMGB3, HMGCR, HMGCS1, HMGN3, HMGN5, HMGXB3, HMOX1, HNRNPA1, HNRNPA2B1, HNRNPA3, HNRNPDL, HNRNPH3, HOMER3, HOXA2, HPD, HPS5, HPSE, HS6ST2, HSF2, HSP90AA1, HSP90B1, HSPA13, HSPA2, HSPA5, HSPBAP1, HTATIP2, HTR4, HVCN1, HYAL2, HYKK, IBA57, ICOS, ICOSLG, ID2, ID3, IDH1, IFFO2, IFI30, IFI6, IFIH1, IFIT5, IFNB1, IFNG, IFNLR1, IFRD1, IFT140, IFT172, IFT46, IFT56, IGF1R, IGF2BP3, IGFBP4, IGSF21, IK, IKBIP, IKBKB, IKBKE, IKZF1, IKZF3, IL10RB, IL13RA2, IL15RA, IL16, IL17RD, IL18, IL1RN, IL2, IL20RA, IL21R, IL2RA, IL2RG, IL4I1, IL6, IL6ST, IL7R, IMPACT, INCENP, ING3, INHBA, INHBB, INO80D, INPP4A, INPP5D, INPP5F, INSIG1, INTS10, INTS7, IPO13, IPO7, IQCE, IQCK, IQSEC1, IRAG2, IRAK1BP1, IRAK2, IRF1, IRF2, IRF4, IRF5, IRF7, IRF8, ISCA1, ITFG1, ITGA4, ITGB1BP2, ITGB2, ITGB3BP, ITIH5, ITM2B, ITPK1, ITPR2, ITSN1, JAK3, JAKMIP1, JAKMIP2, JARID2, JCAD, JCHAIN, JKAMP, JMJD4, JMJD7, JOSD1, JPH1, JSRP1, KATNAL2, KATNB1, KATNIP, KCNA2, KCNAB1, KCNAB2, KCNK1, KCNK4, KCNMB1, KCNMB4, KCNN2, KCNQ5, KCTD12, KCTD7, KDM5B, KDM8, KHDRBS3, KIAA0586, KIAA0930, KIF11, KIF13B, KIF15, KIF18B, KIF1B, KIF20A, KIF23, KIF2C, KIF3A, KIF3B, KIF4A, KIF5C, KIFBP, KIFC1, KIZ, KLC4, KLF1, KLF2, KLF5, KLF6, KLHDC1, KLHDC8B, KLHL41, KLHL6, KMT5B, KNL1, KNSTRN, KNTC1, KPNA2, KPNA7, KRT19, KRT7, L3HYPDH, L3MBTL3, LAG3, LAMB1, LAMB2, LAMC1, LAMP1, LAMP3, LAMP5, LARP1, LARP1B, LARS2, LAT2, LBR, LCK, LCP2, LCT, LDHA, LDHB, LDLR, LGALS1, LGALS3, LGALSL, LHFPL5, LHX9, LIG4, LIMD1, LIMD2, LIME1, LIN28A, LIPI, LIPT1, LITAF, LMBR1, LMNB2, LMO2, LNP1, LONP2, LONRF3, LPAR4, LPAR5, LPAR6, LPP, LPXN, LRATD1, LRBA, LRP2, LRP5, LRPPRC, LRRC39, LRRC40, LRRC73, LRRC8A, LRRC8C, LRRFIP1, LRRK1, LRRK2, LSM14A, LSP1, LURAP1, LY6E, LY96, LYG2, LYN, LYPLAL1, LYRM7, LYSMD2, LYZ, MACO1, MACROD2, MACROH2A2, MAFB, MAFF, MAFG, MAL2, MAN2A2, MANEA, MANF, MAP1A, MAP1LC3B, MAP2K3, MAP3K1, MAP4K4, MAP6, MAPDA, MAPK8, MARCHF4, MARK1, MARVELD3, MATN3, MATR3, MBL2, MBNL1, MBNL3, MBOAT1, MCL1, MCM2, MCM3, MCM5, MCM6, MCPH1, MCTP1, MDK, MDM4, MECR, MED17, MEF2D, MEI1, MEIKIN, MELK, MEP1B, METRNL, METTL21A, METTL24, METTL25, MFGE8, MFSD1, MFSD12, MFSD8, MGAT3, MGAT4B, MGLL, MGP, MGRN1, MGST2, MID1IP1, MIEF2, MIER1, MIGA2, MILR1, MIMS2, MINDY2, MINDY3, MINDY4, MIPOL1, MITD1, MKI67, MLEC, MLF1, MLLT6, MMAA, MMP2, MMP7, MMP9, MON1A, MORN4, MOV10, MPC2, MPRIP, MPZL3, MRM1, MRPL1, MRPL2, MRPL32, MRPL41, MRPL42, MRPL46, MRPS14, MRPS34, MSANTD1, MSC, MSRB1, MST1, MSTO1, MSX2, MT3, MT4, MTA3, MTAP, MTFR1L, MTG2, MTHFD1, MTHFD2, MTHFS, MTMR12, MTMR6, MTMR9, MTR, MTURN, MUTYH, MX1, MXI1, MXRA8, MYB, MYBL2, MYC, MYDGF, MYL4, MYL9, MYO1C, MYO1F, MYOM3, MYT1, N4BP2L1, NAA16, NAAA, NACC2, NADSYN1, NAE1, NAF1, NAGA, NASP, NAV3, NBEAL2, NBL1, NBN, NCALD, NCAPG, NCAPG2, NCF1, NCF2, NCF4, NCKAP1, NCKAP1L, NDC80, NDEL1, NDFIP1, NDRG1, NDUFAF5, NDUFB2, NDUFB9, NDUFV2, NDUFV3, NECAB2, NEDD9, NEFL, NEIL1, NEK2, NEK7, NELFA, NES, NEURL1, NFATC1, NFE2L2, NFKB1, NFKBIZ, NHERF2, NHP2, NIBAN1, NIN, NIPA1, NKX2-6, NKX6-2, NLRC5, NME1, NMI, NMNAT3, NMRAL1, NMRK1, NOCT, NOP56, NOP58, NOS2, NPC1, NPC2, NPHP1, NPHP4, NPM3, NR2F2, NSMF, NSUN4, NT5C1B, NT5C2, NUCKS1, NUCLEOLIN, NUDT1, NUDT14, NUDT15, NUDT16L1, NUDT6, NUDT9, NUMB, NUP205, NUP210, NUP35, NUSAP1, NYX, OAF, OASL, OBI1, OGDHL, OGFOD3, OGFRL1, OLFML2B, ORC2, ORC3, ORC5, OSBPL1A, OSCP1, OSTM1, OTUD1, OTUD7A, OXCT1, P2RX5, P2RX7, P2RY10, P2RY6, P2RY8, P3H1, P4HA1, P4HA3, PA2G4, PABIR1, PAICS, PAK2, PALM2AKAP2, PAQR8, PARP12, PARP8, PARPBP, PASD1, PATZ1, PAX3, PAX5, PBK, PCCB, PCDHA9, PCDHAC2, PCF11, PCGF5, PCK2, PCMTD1, PCNA, PDCD1, PDE1A, PDE3B, PDE4D, PDE7B, PDGFA, PDGFB, PDHB, PDIA4, PDK4, PDLIM1, PELI2, PENK, PEX11A, PEX11G, PFKFB2, PFKM, PFN4, PGA5, PGBD5, PGC, PGK1, PGM2L1, PGRMC1, PHACTR3, PHC1, PHF14, PHLDA2, PHLDB2, PHOSPHO2, PHYH, PHYHD1, PI4K2A, PICK1, PIGA, PIGK, PIGW, PIK3AP1, PIK3C2B, PIK3CD, PIK3CG, PIK3R1, PIK3R5, PIK3R6, PINLYP, PIP4P2, PITPNM2, PITX2, PKIG, PKP4, PLA2G10, PLAC8L1, PLAU, PLBD2, PLCB2, PLCG2, PLD4, PLEKHA3, PLEKHA5, PLEKHB2, PLEKHM2, PLK1, PLPP6, PLPPR4, PLSCR1, PLXNC1, PML, PMS1, PNN, PNPLA7, PNPLA8, PNRC2, POC1B, POF1B, POGLUT3, POLL, POMGNT2, POMK, POP5, POPDC3, POSTN, POU2AF1, POU2F1, PPA1, PPA2, PPARA, PPDPF, PPFIA1, PPIB, PPIL4, PPIP5K1, PPM1A, PPM1E, PPM1M, PPP1CC, PPP1R3B, PPP2R3A, PPRC1, PRAM1, PRDM1, PRDM10, PRDM15, PRDM4, PRELID3A, PREPL, PRKAG2, PRKCB, PRKCD, PRNP, PROCR, PROS1, PROSER2, PROX1, PRPH2, PRPS1, PRPSAP2, PRR5, PRRG4, PRRT2, PRSS3, PRTFDC1, PSAP, PSD3, PSEN2, PSKH1, PSMA6, PSME4, PSMF1, PSPH, PSTPIP1, PTBP1, PTCHD1, PTGES, PTGR2, PTGS2, PTK7, PTN, PTPMT1, PTPN5, PTPN6, PTPRC, PTPRE, PTPRF, PTPRS, PTRHD1, PTS, PTTG1, PTTG1IP, PUDP, PXYLP1, PYGL, PYROXD1, QPCT, QSOX2, QTGAL, QTMAN, RAB11B, RAB19, RAB20, RAB24, RAB28, RAB30, RAB33B, RAB3IL1, RAB3IP, RAB40B, RAB44, RAB4A, RAB8A, RAB9A, RABEP1, RABGAP1, RAC1, RAC2, RACGAP1, RAD51C, RAD54L, RAG2, RALGPS2, RALYL, RAMP1, RANBP1, RANBP9, RAP1GAP, RAP1GDS1, RAPH1, RAPSN, RARRES1, RASA1, RASA3, RASAL1, RASGEF1A, RASGRP1, RASGRP3, RASSF2, RASSF5, RB1, RBBP7, RBFOX2, RBL1, RBM24, RBM38, RBM48, RBP7, RBPJL, RCC1, RCSD1, RD3, RDH12, RDH5, RDM1, RDX, REEP1, REEP5, REL, RESF1, RETSAT, REV3L, REXO1, REXO4, RFC2, RFC3, RFC4, RFK, RFT1, RFTN1, RGCC, RGL1, RGS1, RGS19, RGS2, RGS20, RGS3, RGS4, RHAG, RHBG, RHEB, RHNO1, RHOF, RHOG, RHOQ, RHPN2, RIC8A, RICTOR, RIF1, RILP, RIMKLB, RIMS1, RIN2, RIOK3, RIPOR1, RIPOR2, RMDN1, RNASET2, RNF103, RNF11, RNF130, RNF14, RNF141, RNF152, RNF169, RNF213, RNF214, RNF217, RNH1, RNLS, RNPEP, RP2, RPE, RPGRIP1L, RPL15, RPL7, RPP25, RPS14, RPS15A, RPS28, RPS6KA1, RPS6KA5, RRAD, RRM1, RRM2, RSPH9, RSRP1, RTN1, RUBCNL, RUFY1, RUMY1, RUNX1, RUSC2, RWDD1, S100A11, S1PR1, SACK1D, SALL4, SAMD11, SAMD15, SAMD9L, SAMHD1, SAMSN1, SAP30, SARM1, SASH3, SATB1, SAXO6, SBF2, SCAF8, SCD5, SCG5, SCHIP1, SCLY, SCML2, SCN8A, SCNN1B, SCOC, SCP2, SDC1, SDHAF2, SDHB, SDR42E2, SEC16B, SEC24D, SEC61A2, SELPLG, SEMA6D, SEPSECS, SEPTIN11, SEPTIN7, SEPTIN8, SEPTIN9, SERBP1, SERHL2, SERPINB1, SERPINB2, SERPINH1, SESN1, SETBP1, SETD4, SETD9, SETDB1, SF3B4, SFR1, SFXN5, SGCE, SGK1, SGK3, SH3BP2, SH3BP5, SH3GL1, SH3GL3, SH3GLB2, SH3KBP1, SH3PXD2A, SH3PXD2B, SH3RF3, SH3YL1, SHC4, SHISA2, SHISA5, SHPK, SIDT2, SIMC1, SINHCAF, SIPA1L1, SIX4, SKA3, SLA, SLAMF1, SLAMF8, SLBP, SLC13A3, SLC16A10, SLC16A12, SLC16A3, SLC16A9, SLC17A5, SLC1A2, SLC25A15, SLC25A16, SLC25A26, SLC25A33, SLC25A5, SLC27A1, SLC29A1, SLC31A2, SLC33A1, SLC35A1, SLC35G1, SLC37A3, SLC38A1, SLC3A1, SLC40A1, SLC41A2, SLC41A3, SLC43A3, SLC45A1, SLC47A1, SLC5A3, SLC66A1, SLC67A1, SLC6A6, SLC6A9, SLC7A3, SLC7A4, SLC7A5, SLC7A9, SLCO2A1, SLCO4A1, SLITRK2, SLX4, SMARCA5, SMARCAL1, SMC2, SMC4, SMC6, SMCHD1, SMDT1, SMIM19, SMOX, SMPD3, SMTNL2, SNAI2, SNAPC1, SNCAIP, SNN, SNRNP48, SNRPA1, SNRPD1, SNRPD3, SNX1, SNX12, SNX13, SNX20, SNX21, SNX22, SNX4, SNX7, SOCS1, SOCS4, SORD, SOX4, SOX5, SP3, SPATA2, SPECC1, SPI1, SPIN3, SPRY1, SPSB1, SPSB3, SPTSSA, SPTSSB, SQOR, SQSTM1, SREK1, SRGAP3, SRRM2, SRSF1, SRSF2, SRSF7, SSR1, SSRP1, ST3GAL1, ST3GAL6, ST6GALNAC1, ST7, ST8SIA5, STAM, STAM2, STAMBP, STAT1, STAT4, STK11IP, STK16, STK17A, STK17B, STK32A, STK40, STMN1, STMN2, STON1, STRADB, STUB1, STYXL1, SUB1, SUCNR1, SUSD3, SWAP70, SWI5, SWT1, SYAP1, SYCP3, SYDE2, SYK, SYNC, SYNCRIP, SYNGR3, SYNJ1, SYNM, SYT1, SYT15, TACC3, TADA2A, TAF7, TAF8, TAGLN, TAGLN3, TANGO6, TAX1BP1, TBC1D16, TBCCD1, TBL1X, TBL1XR1, TBL2, TBXT, TCAIM, TCEANC, TCEANC2, TCERG1L, TCF12, TCF7L2, TCFL5, TCHP, TCP11L2, TDRP, TEAD3, TEC, TECPR2, TENT4A, TENT5A, TENT5C, TES, TEX30, TF, TFEC, TFG, TFRC, TGFB1, TGFB3, TGFBR2, THADA, THAP12, THBS1, THSD7A, THY1, THYN1, TIMD4, TIMM8A, TIPARP, TJP2, TK1, TK2, TKFC, TLE3, TLE4, TLK1, TLR2, TLR4, TLR5, TLR6, TLR7, TM4SF1, TM6SF1, TMBIM1, TMC3, TMCC3, TMEFF2, TMEM108, TMEM120B, TMEM164, TMEM168, TMEM170A, TMEM170B, TMEM184C, TMEM229B, TMEM242, TMEM26, TMEM263, TMEM35A, TMEM38A, TMEM53, TMEM59, TMEM60, TMEM63A, TMEM63B, TMEM64, TMEM67, TMEM79, TMOD4, TMTC4, TNFAIP3, TNFAIP6, TNFRSF11B, TNFRSF13B, TNFRSF8, TNFRSF9, TNFSF13B, TNFSF15, TNIP2, TNNT1, TOB1, TOM1L2, TOP2A, TOX, TP53I11, TP53INP1, TP63, TPCN1, TPD52L1, TPH1, TPK1, TPM3, TPPP, TPPP2, TPRN, TPST1, TPTE, TPX2, TRA2B, TRAF1, TRAF2, TRAF3, TRAF3IP2, TRAF5, TRAF6, TRAIP, TRANK1, TRAPPC12, TRAPPC3L, TRAPPC4, TRDMT1, TRERF1, TRIM14, TRIM2, TRIM27, TRIM35, TRIM39, TRIM41, TRIO, TRMT2B, TRMT9B, TRNAU1AP, TRPC1, TRPV1, TSC22D3, TSEN2, TSKU, TSNARE1, TSPAN12, TSPAN32, TSPAN4, TSPAN6, TSPAN7, TST, TTC12, TTC27, TTC39C, TTC7B, TTC8, TTK, TTLL11, TUBA3E, TUBB2B, TUBB6, TUBGCP2, TULP1, TULP4, TWF1, TXNDC11, TXNDC16, TXNDC5, TYMS, U2AF1, UBAP1, UBN1, UBXN6, UCK2, UCKL1, UCP3, UFM1, UFSP2, UGCG, UGGT2, UHRF1, UNC5B, UNG, UPB1, UPP2, USB1, USP1, USP18, USP20, USP28, USP32, USP51, USP6NL, UTP20, UTRN, VAT1, VAV2, VAV3, VCAM1, VCPKMT, VDAC1, VDAC3, VIP, VOPP1, VPS37A, VPS39, VPS53, WASF1, WASF3, WBP2, WDHD1, WDR45B, WDR77, WEE1, WFDC1, WFS1, WIPF1, WIPI1, WNT4, WNT9B, WWC1, WWOX, XCL1, XK, XKR6, XPA, XPO4, XPR1, XRCC2, XYLB, YOD1, YPEL2, YPEL5, ZBTB1, ZBTB14, ZBTB2, ZBTB38, ZBTB8B, ZC3H12D, ZC3HAV1, ZCRB1, ZDHHC18, ZDHHC2, ZDHHC21, ZFAT, ZFP1, ZFP36L1, ZFP64, ZFP92, ZFX, ZGRF1, ZNF236, ZNF367, ZNF423, ZNF516, ZNF800, ZNFX1, ZNG1A, ZNRF2, ZP2, ZPBP, ZSWIM7

Column: ppat.1010006.s002.xlsx-Autophagy-Unnamed_1; ppat.1010006.s006.docx-0-Gene_symbol
Genes (21): ATG2A, BCL2, BCL2L1, BNIP3, CFLAR, CTSD, DEPTOR, GABARAPL2, HMGB1, IGF1R, LAMP1, MAPK8, PIK3CD, PIK3R1, PRKCD, RAB33B, RAB8A, RHEB, SQSTM1, TRAF6, WIPI1

Column: ppat.1010006.s004.docx-0-Gene_Symbol
Caption: cellular proliferation, we examined the 44 differentially expressed cell cycle-related genes (Fig 3A and **S3 Table**)  Differentially expressed genes involved in cell cycle pathways.(DOCX)  Click here for additional data file
Genes (42): ANAPC10, ANAPC2, BUB1, BUB1B, CCNA1, CCNA2, CCNB2, CCNB3, CCND1, CCND3, CCNE2, CCNI, CDC14B, CDC20, CDC45, CDC7, CDK1, CDKN1B, CDKN2A, CDKN2B, CHEK1, E2F1, E2F5, GADD45A, GADD45B, MCM2, MCM3, MCM5, MCM6, MYC, ORC2, ORC3, ORC5, PCNA, PLK1, PTTG1, RB1, RBL1, TGFB1, TGFB3, TTK, WEE1

Column: ppat.1010006.s005.docx-0-Gene_Symbol
Caption: in apoptosis, among which 26 were down-regulated and 6 were up-regulated (Fig 4A and **S4 Table**)  Differentially expressed genes involved in apoptosis.(DOCX)  Click here for additional data file
Genes (29): ACTB, APAF1, ATF4, BAK1, BCL2, BCL2A1, BCL2L1, BID, BIRC5, CASP2, CASP3, CASP8, CFLAR, CSF2RB, CTSC, CTSD, CTSZ, ENDOG, FAS, GADD45A, IKBKB, ITPR2, MAPK8, MCL1, NFKB1, PIK3CD, PIK3R1, TRAF2, TUBA3E
